Paper: PMC10618769
Gene lists read by software from the paper's tables and supplementary files (Rummagene). Names were converted to human gene symbols, whatever the organism studied; row order is not kept.

Column: mmc1.docx-0-Atom_1
Caption: Multimedia component 1
Genes (7): BBS9, C12orf57, C2, C3, C4A, C5, C9

Column: mmc1.docx-0-Atom_2
Caption: Multimedia component 1
Genes (9): BBS9, C12orf57, C5, C6, C7, C9, PLAC8, SUPT20H, TBL1XR1

Column: mmc1.docx-1-Atom_5
Caption: Multimedia component 1
Genes (9): BBS9, C12orf57, C2, C3, C7, C9, NUCLEOLIN, PLAC8, SUPT20H

Column: mmc1.docx-2-C
Caption: Multimedia component 1
Genes (9): BBS9, C12orf57, C2, C3, C4A, C5, C9, NUCLEOLIN, SUPT20H

Column: mmc1.docx-2-A_1
Caption: Multimedia component 1
Genes (9): BBS9, C12orf57, C4A, C5, C6, C9, NUCLEOLIN, SUPT20H, TBL1XR1

Column: mmc1.docx-2-B_1
Caption: Multimedia component 1
Genes (9): BBS9, C12orf57, C3, C5, C6, C7, PLAC8, SUPT20H, TBL1XR1

Column: mmc1.docx-2-D_1
Caption: Multimedia component 1
Genes (11): BBS9, C12orf57, C2, C3, C5, C7, C9, NUCLEOLIN, PLAC8, SUPT20H, TBL1XR1
